Paper: PMC6531959
Source: Rummagene, which extracts columns of genes from supplementary tables. Genes are given as human symbols even where the study used another organism, and not in the table's order.

Column: AFHS1901-1402.nxml--Gene
Caption: forward and reverse primers, and 0.5 ul cDNA template. The primers are listed in **Table 2**  Primer sequences, amplicon size and annealing temperature used in Real-time PCR assaysβ-actinIFNA1IFNB1IFNGH5N1IFITM1IFITM2IFITM3
Genes (6): IFNG, IFNA1, IFITM3, IFITM1, IFNB1, IFITM2
